Paper: PMC5551008
Source: Rummagene, which extracts columns of genes from supplementary tables. Genes are given as human symbols even where the study used another organism, and not in the table's order.

Column: 12864_2017_4007_MOESM2_ESM.xls-Supplementary_Table_7-Human_Ortholog_Gene_Name
Caption: in the exercise (UR vs. UE) and training (UR vs. TR) responses. We identified 3**2**  Supplementary Tables. (XLS 2823 kb)
Genes (96): SPEN, TSPO, CEACAM16, RPP25L, CACNA1H, RERG, NUDT1, TSPAN18, NET1, GRK3, ALKBH5, C2, PCK2, HYAL2, LRRC32, ZC3H7B, TSHR, PHGDH, G6PD, DGAT2, BTBD10, ZNF74, PARK7, INSIG1, KCNH6, TBC1D30, EBNA1BP2, IFT88, IRAG1, PSAT1, TUBA4A, DDA1, SEMA4G, AP4M1, MYOZ2, CHMP4A, KIAA1671, BBLN, CDC123, SMOC1, PLAAT3, HOXC11, KIF26A, NBEAL2, CARMIL1, TKT, TALDO1, AJUBA, OLFM1, SH3BP4, PDZRN4, ARHGEF25, DMAP1, CADPS2, SUMO2, COPE, MGST1, ST3GAL2, SBK3, ZNF385A, CDC26, SSNA1, CD14, KCTD11, ZDHHC2, PVALB, PRR5, MTG2, CNTN1, STARD8, NRIP2, KCNA5, TRARG1, MYL12A, ASNS, MRAS, DYNLT1, THRSP, LIPE, MYO10, SLC1A5, EPHB4, F11R, TBC1D7, PIN4, CIB2, SNRPC, SZT2, NT5C1A, TCF20, LIMK2, PDE3B, HSPA12A, MFHAS1, CACNA1B, ADAMTS8

Column: 12864_2017_Article_4007.nxml--Untrained_Rest
Caption: top twenty most influential genes, determined by betweenness and degree, are given in Table **3**  The top twenty hub (based on node degree, D) and bottleneck (based on node betweenness, B) genes in the Exercise Response network in the Untrained Rest (UR) and Trained Exercise (TR) statesBottlenecksMAPK10ARRB1KDRJUNAPPNCOA4TUBA1ANINRIPK4TNKS2IPO4EGLN3LUZP1C1QBC1QASPRY1FGF2FGFBP1CACNA1ADYNLL1
Genes (20): GABARAPL1, CDC37, CAPZB, HSF2BP, EGLN3, ATP5F1C, GRB2, ATP5PB, KDR, NDUFA6, NCK1, ATP5F1B, HDAC1, NDUFA2, TUBA1A, MAPK6, ACAD9, COXFA4, MYO18A, CACNA1A

Column: 12864_2017_Article_4007.nxml--Unique_to_Untrained_Exercise
Genes (20): PCM1, GABARAPL1, PPP1R12B, AHNAK, MYO18A, GNB4, CEP57L1, GRB2, SIRT4, CDC37, TCTN3, CCDC57, ZBTB4, FLNB, HOMER3, CDK18, TRIM54, ESR1, SYNPO, FN1

Column: 12864_2017_Article_4007.nxml--Unnamed_4
Genes (20): CDC37, PRDX2, NDUFA6, ATP5PB, HDAC1, GABARAPL1, SPRY1, SYNPO, ATP5F1C, MYO18A, NDUFA2, ACAD9, MAPK6, PDLIM7, ARAF, MYO19, LUZP1, SPTBN1, NDUFS2, KDR

Column: 12864_2017_Article_4007.nxml--Unnamed_6
Genes (20): ARRB1, ACADM, SPTBN1, PDLIM7, NDUFB3, NDUFA2, ATP5F1C, GABARAPL1, MYO1B, MYO18A, TPRN, ARAF, MYO19, ACAD9, ATP5PB, PRDX2, A2M, NDUFA6, APP, SYNPO

Column: 12864_2017_Article_4007.nxml--Unnamed_8; 12864_2017_Article_4007.nxml--Unnamed_10
Genes (20): C1QA, MAPK10, CACNA1A, NIN, KDR, TNKS2, FGF2, SPRY1, C1QB, JUN, RIPK4, NCOA4, LUZP1, DYNLL1, FGFBP1, EGLN3, TUBA1A, APP, ARRB1, IPO4

Column: 12864_2017_Article_4007.nxml--Unique_to_Trained_Rest
Genes (20): ACAD9, ASB16, PHYHIP, COXFA4, DLD, ATP5F1C, NDUFA6, ATP5F1A, MYO18A, NCK1, GABARAPL1, ATP5F1B, ATP5MF, NDUFB3, NDUFA2, CAPZB, GRB2, NDUFV3, ATP5PB, PRDX2
